Paper: PMC9884267
Gene lists read by software from the paper's tables and supplementary files (Rummagene). Names were converted to human gene symbols, whatever the organism studied; row order is not kept.

Column: 41467_2023_36114_MOESM4_ESM.xlsx-dereg_genes_upon_HMG20A_siRNA_p-Unnamed_0
Caption: As HMG**2**  Supplementary Data 2
Genes (139): SLC12A8, KRT86, UGT8, CYP1A1, IRF2, TMEM156, ZDBF2, ECM2, C1R, CES3, ATP8B4, ACTR3B, MMRN2, RMI2, C1S, MB, CCDC18, PDK4, ZNF419, ADGRG1, JDP2, TPPP, NIBAN1, HMG20A, KLF6, TARP, CLIP4, E2F7, PPEF1, CFAP44, ZBED6, AOX1, RPS6KA5, TTPAL, TINAGL1, TMEM8B, ZNF551, VTN, CMTM6, ST6GAL1, ST3GAL5, DLGAP4, MBNL1, TLR4, THSD4, ANXA1, DDIT4, SCARA5, PLAT, THBS1, BMP4, FGF21, PCSK1, HABP4, CLDN12, FUCA1, HSPA2, SESN2, FAM167B, H4C3, GLP2R, ASXL2, CYB5R5, HERPUD1, EVI5, IFI27, SPINK4, RAVER1, LAMC1, ARHGAP18, PLAU, PCNX2, PABPC3, GPR176, DOCK10, REL, KRT80, FGFBP1, SLC22A15, ANGPT1, BFSP1, SLFN5, ADM2, NFIB, CHAC1, SLC7A11, AMN1, DHRS2, COXFA4L2, RGS14, EDIL3, TMED8, OTUD6B, C1QTNF1, C12orf75, FUT1, BBX, GDF15, CENPQ, EFR3B, SLC12A4, ATP6V0A4, CDKN2D, TMEM80, STC2, CDK2, MAP3K3, MYO9A, UNC5B, CPT1C, BICD1, ZNF268, HOGA1, IDS, ING3, NUPR1, KRT81, TP53INP1, GPR87, CDK6, PLSCR4, GPC2, ADAMTS4, GEMIN5, IL7R, CYP1B1, MPV17L, QKI, LMNB1, PXYLP1, DDAH1, PLEKHA6, IL32, PARD6A, PRKAR2A, MPZL3, SLC16A1, BLTP3A, HHIPL2

Column: 41467_2023_36114_MOESM13_ESM.xlsx-Figure1-Unnamed_5
Genes (29): HMG20A, MTA2, HDAC1, RAI1, CDK2AP2, RBBP4, ZNF512B, TCF20, CHD3, MTA3, GSE1, HMG20B, BEND3, ZNF219, MBD3, L3MBTL3, KDM1A, PHF21A, RCOR3, RBBP7, CHD4, CDK2AP1, GATAD2A, HDAC2, PHF14, RCOR1, GATAD2B, MTA1, MBD2

Column: 41467_2023_36114_MOESM3_ESM.xlsx-Replicate1-Gene_names
Caption: HMG20A, BRD2 and PWWP2A (positive controls) as well as H3 upon GFP, GFP-H2A and GFP-H2A.Z.**1**  Supplementary Data 1
Genes (1278): VIM, PEG10, SETD1A, BYSL, KIF22, CBX5, TAF8, PRRC2A, TADA3, IQGAP1, MCM5, GAPDH, INTS5, RPS3, LRRC59, FLYWCH1, RPL23, SLC2A1, CHRAC1, YBX1, CELF1, PALM2AKAP2, EIF3B, XRCC5, LRRFIP2, SP3, SNRPD3, HIP1R, ZNF174, ARPC5L, DNAJC17, PAWR, TIA1, UHRF2, API5, RBM45, PHGDH, POLR2L, LRCH1, ARGLU1, ARPC5, WTAP, RNPS1, INTS12, RPL26, MACROH2A1, MED21, RPS7, RFC1, SMNDC1, ATAD3A, GNAI1, DDX46, PDCD6, TCOF1, RANGAP1, ARPC1A, TRA2A, YES1, WASL, GATAD2B, EFTUD2, RPS15, LARP1, DMAP1, HNRNPR, UTP14A, MT-CO2, MAGOHB, SAGE1, DDX42, PRP4K, KIF18B, DLG1, CEBPG, RNPC3, MACF1, ZNF146, HSPB1, TNK1, RBIS, SRSF1, ITPRID2, ATXN2L, PSIP1, SUGP1, AP2M1, GTF3C3, MAP7D3, SMARCD2, POLR2C, RPS27, PIMREG, LARP4B, SRSF11, MYO6, AP2A1, MRTO4, TP53BP1, CSRP2, POLE3, EP400, SORBS1, SF3A2, CHCHD3, ZNF629, TMEM214, ECT2, HNRNPC, NOP9, H2BC21, CSTF2T, USP36, MTFR1, UPF1, H2BC14, THOC2, RPS2, ATP6V0A1, IGF2BP3, RPS10, AKAP8L, TWF2, RRP8, RPS13, SMARCC2, BCKDK, NIPBL, DEK, PRPF19, CKAP2, YTHDF1, MSI2, BRD7, RPS24, DDX27, CHAF1A, LEO1, NAP1L1, ADD1, BRIX1, PRPF3, EPB41, UBN2, SMARCD1, TES, PHRF1, HMG20B, ZFHX3, C18orf21, PDS5B, RBM4B, PPP1R9A, CTTN, ORC2, JUP, TNPO1, ATP5F1A, RPS4X, ZNF592, PHF5A, DDX5, EDF1, CASK, CCDC50, STAU2, NOP53, NUP50, TFAM, RBMXL1, CAVIN3, PPP1CA, MORF4L1, NONO, POLR3D, SCAF4, CPSF2, SORBS2, AMOTL1, ZMAT2, TMA7, ATP5F1B, GTF2I, SUZ12, SON, CHD7, MAZ, SSH2, ZC3H13, CHD4, ZNF532, SIPA1L3, PLCD3, SRFBP1, PHF3, SF3A3, PUF60, PWP1, PWWP2A, ESF1, RPL18, TAF15, PRRC2C, DMTN, BOD1L1, RPS14, SNW1, POLR2F, WWP2, MTREX, RBM15, GNB1, SF3B2, NABP2, C19orf47, ARHGAP11A, SMARCA2, FXR1, CFL1, TCEA1, PELP1, RPL23A, CYBRD1, BCLAF1, RBM3, KDM1A, NOP58, DBN1, ZNF48, AK2, NOL12, RBM10, ACTR2, RPL36, MORF4L2, CCDC71, ORC1, RAB35, DDX20, SUPT4H1, ZC3H4, MATR3, TOR1AIP1, LSM2, BNC2, MNAT1, RAI1, TRIM28, SF3A1, GNL2, INTS13, EWSR1, STAG2, OPHN1, SLC16A3, ZFR, HMGA1, LMNA, MYO5A, RRS1, GPRC5A, TFAP4, HSD17B4, RPL5, RPLP2, SGF29, KMT2A, TOM1L2, IK, HNRNPDL, NDUFA2, RRP36, KTN1, SNRNP27, P4HA1, KPNA2, CPSF6, ZMYM4, CDKN2AIP, NOL7, RPL35, RALY, NCOA6, GTF2IRD1, RPL7A, LIG3, CHTF18, ELAVL1, SREK1, DDX6, SMARCE1, RPL24, RBM28, RAI14, ARHGEF17, MPHOSPH10, DDX39A, CCDC86, NFIB, EHMT1, DSG2, PICALM, BCL7A, DGCR8, SMU1, WDR82, SUMO1, LRRFIP1, GTF3C2, KPNA4, CEP170, ARID4B, SS18, RPS15A, DDX1, WDR1, ADD3, UBR5, WNK1, RRP12, CWF19L2, MRGBP, TMEM237, SFPQ, KHSRP, C11orf98, PQBP1, HSPA5, ZC3H14, CCDC124, MRPS34, EPB41L2, BLM, PBRM1, RNF2, PPIL4, BUD23, RANBP2, NAT10, SF3B6, THOC1, ACTR3, LARP4, CDYL, SAP130, H1-0, POLR1A, FLII, TOE1, INO80C, SCIN, RPL6, MBD1, INO80, MYO1E, STEAP4, SLC7A5, RBM26, MYPOP, RPRD1A, PABPN1, HNRNPH2, SNRNP70, SF3B1, MAFK, EXOSC2, ADAM10, DCTN2, XRCC6, PHF14, EXOSC8, CDK2AP1, SRRM2, COX7C, INO80E, EXOSC4, GNAI3, NDUFS3, RPS5, CFL2, SCAF1, TWF1, CAVIN1, NHERF2, CDCA2, PHIP, ZNF316, IMMT, KMT2C, FSCN1, CETN2, SNRPA1, CPM, H2BC15, FLOT1, CLTC, ZNF687, ZBTB7B, RPL37A, CCDC59, PABPC1, SPEN, CDK2AP2, QKI, CUX1, RTRAF, BCL7B, SF3B3, CNOT12, NUP155, RCOR3, INTS14, SEC16A, GSE1, CKAP4, PCF11, TAF9, POLR2K, H2BC26, TNS1, PSPC1, ARID2, RBM39, ACTG1, CHAF1B, GAS2L1, NOB1, AHNAK, RPL7, PCNP, MPRIP, GATAD2A, PTBP3, NOP56, CENPF, USF2, RAN, SIPA1L1, TTF2, LSM12, WDR5, ZBTB11, SIN3A, MTA1, GTF3C5, MYEF2, AURKB, ZNF346, CAVIN2, SUPT5H, TOX4, ZNF148, SF3B5, RPLP1, MED4, CCDC71L, CCDC137, RBBP4, EZR, RBM34, TRRAP, SRCAP, PDLIM1, SRSF9, RBMS2, PPIB, NFYC, GNG5, PRPF31, TP53BP2, PLEC, RASSF8, NOP14, GNAI2, RPS25, SPTBN2, SRSF10, KMT2D, SCAF11, ACTR6, CDCA8, H2AC7, CAPZA1, SNRPA, EIF3I, POLR1E, NUMA1, PTBP2, RING1, PPIE, SAFB, TIAL1, ATP5PO, CHAMP1, ZZZ3, MGA, RPL32, MAX, SNRPB2, FTSJ3, SYNCRIP, CMAS, HNRNPUL1, CPSF4, EIF2S1, CDYL2, ARHGEF11, DHX29, TAF12, SART1, DPY30, SNRPF, UTP18, JUNB, DDX39B, CHD3, RPS8, SHTN1, PPIL3, ABCG2, CWC15, RAD21, PAK1IP1, RPL37, DHX33, CBX1, NUCLEOLIN, SRSF4, CEBPD, PRPF6, POLR2A, H2BC5, ITPKA, PLS3, ACTL6A, DCD, PLOD3, C5orf24, ARID1A, LIN7C, POLR1H, MYO18A, DOT1L, MAGED2, ACTR5, HIP1, RAC1, ANAPC1, UBE2I, GNG12, INIP, DHX15, RREB1, CAPZB, TEX10, UBTF, FBL, FIP1L1, KANSL1, FARP1, CAPZA2, SLC25A6, ACTN4, BAHD1, DDX24, LONP1, HMGXB4, PKP3, NEXN, SCRIB, GNA11, CCAR2, TSPYL1, GNB2, RUVBL2, SACK1B, TINF2, TAF4, NELFA, BRD8, RSL24D1, DNAJC8, SINHCAF, POLR1C, MTDH, RAD50, DIMT1, SMARCC1, NTHL1, CORO1B, ATAD3B, GTPBP4, LMO7, RPL28, ZC3H11A, MFAP1, HNRNPLL, DKC1, EIF4G1, DDX50, DENND2B, HDLBP, RPL11, HNRNPK, TASOR, LSM4, KRT18, CDC27, SMARCD3, AFAP1, ZNF644, HELLS, SFSWAP, FYN, RPS3A, DRG1, BMP2K, MVP, KLF5, EHMT2, RBPMS2, CENPV, RRP1B, MYO1C, PACSIN3, CPSF1, TENT2, MYH9, SNRNP200, RBM8A, ESCO2, PDLIM7, DDX56, NR2C2, CHD1, NOP10, U2SURP, BEND3, KAT8, SF3B4, CLTA, RAD18, BCL7C, VDAC1, ZNF646, RBM5, MDC1, NUP214, MIDEAS, RPRD2, H2AJ, RCC1, SPTAN1, PRC1, FYRD1, NCOA5, ZNF281, ADNP, GPS2, YTHDC1, ZNF326, MYLK, WDR43, EXOSC3, GLYR1, HSP90AB1, KDM2B, HNRNPF, RRBP1, GNL3, TPR, H2BC13, NEGR1, SNTB2, SND1, ACTN1, DDX54, XRN2, NSA2, GNB4, ARL6IP4, SAFB2, RPL4, MLF2, RFC2, USP10, KMT2B, LBR, PHF2, MCM7, MPHOSPH8, CKAP2L, MKI67, TMOD3, EPC1, GTF3C1, BAG2, SAP18, SF1, CRACD, SNRPD1, RPL30, SURF6, ATP6V1B2, ZC3HAV1, NUP98, DNAJA3, MAFG, MYO1B, SUPT6H, TOP1, NCOR2, EXOSC6, WDR33, G3BP1, RPL22, ZC3H18, KIAA1671, ZMYND8, AHCTF1, MED17, BSG, CDC73, VIRMA, FUS, LYAR, TPM3, DR1, CLTB, RFX2, TDRD3, MBNL1, MRE11, HTATSF1, HMG20A, ZNF512B, CASZ1, RPL21, RBBP6, EFHD2, C1orf226, NCOR1, RBM6, L3MBTL3, LUC7L2, RRP15, RCOR1, RAE1, EIF6, PKP2, HSPA8, SUGP2, DAZAP1, SERF2, SNRPE, RPL13, HNRNPL, LIMA1, HNRNPM, NOS1AP, ABCF2, PAXIP1, BAZ1A, MTA2, BCAS2, KDM2A, EXOSC10, EIF4A3, EDC4, C19orf53, ATP1A1, EPOP, PHF10, CCNT1, DDX17, PTBP1, TENT4B, CHTOP, FAM107B, CLINT1, MBD2, PLD1, PEAK1, DHX9, G3BP2, P4HB, RUVBL1, DNTTIP2, DNAJC10, COX6C, THOC7, PHF20, DDX47, RPL29, VASP, MSN, ILF3, MED9, SEC61B, BASP1, HDAC1, FAM120A, CBX4, EDC3, ATXN2, SUPT16H, TERF2IP, PLS1, RAVER1, MTA3, RPS16, ARPC1B, ZNF280D, PPIH, GOLGA7, MOGS, RPA1, FGD4, TRIM24, MED6, TNRC6B, HNRNPA3, ARID1B, EPPK1, ABT1, WDR18, CEBPZ, HSPA9, ZBTB21, IWS1, TAF7, ZC3H15, MLLT10, NUFIP2, SP1, CIRBP, RRP1, NHS, ENDOV, SVIL, SMARCB1, CENPT, SNRNP40, RPS28, JMY, WBP4, EBNA1BP2, RPS19, DDX10, ADAR, ATF7, DNAJB11, CHD2, RUNX1, RPS20, PCBP1, BARD1, ZRANB2, SPTBN1, CEBPB, POLDIP3, HNRNPA1, CXXC1, TRIR, ASPH, SERBP1, PDS5A, HCFC1, MEAF6, FOXC1, ZDHHC5, DPF2, EXOSC5, SMARCA4, CCDC12, NFRKB, NBN, PSMD2, RPN1, RSL1D1, SS18L1, MYO5B, POLR2D, ALDH18A1, NHP2, PPP2R1A, BRD1, RPS11, UBAP2L, TFE3, ZNF668, CBLL1, ACTB, S100A10, POGZ, RTCB, DCP1A, NFIL3, SRSF2, RPL15, POLR1G, CAPRIN1, RPS9, POM121C, FMR1, CDC26, TMOD1, RBM25, RPL3, SHROOM3, TRIM29, PKM, PLEKHG3, CD44, MYBBP1A, TRA2B, ZNF219, RPS12, RPF2, PPP1R18, PPP1CC, ZFC3H1, SSH1, FXR2, KPNA1, FBXO46, POP1, NOP16, SNRPC, PABPC4, NUP107, PPP1R9B, DOCK7, ZCCHC17, RPL9, LTV1, SAMD1, NKRF, NOL6, LSM3, CBX8, ILF2, RIF1, RPS18, FOXK2, ZBTB10, CALD1, PRPF4, FBXO28, PUM3, SRSF7, PCBP2, SYMPK, MISP, MCM3, RDX, SETD2, SLX9, RPL7L1, RFX1, NVL, GSN, MYO5C, SRSF3, ACTN2, RBM22, PNN, IGF2BP1, U2AF2, MYL6, ATRX, TCF20, RPL27, CGN, ALYREF, ARHGEF2, CDC5L, TBL2, FLNB, BCOR, TSLIG3A, RSF1, NPM1, RCOR2, STOML2, REXO4, CYP4F12, WBP11, SPECC1, SLTM, MED22, EIF4G2, COX5B, PARN, CCAR1, RPL13A, COBL, HNRNPA2B1, NFIA, CHERP, CDCA7L, DNMT1, CLSPN, H1-10, PRDX1, BAZ1B, RBM17, NCBP3, COX5A, SNRPD2, TARDBP, RPS6, BCORL1, LUZP1, NOC3L, YTHDF2, CRIP2, UHRF1, JUND, SRP14, GRTP1, NOP2, RPS19BP1, CBX3, PARP1, FOSL2, GPATCH4, KAT7, RIOX1, INF2, YEATS2, ABLIM1, PLRG1, KANSL3, CDCA5, RPL27A, EMSY, MAP7, ZNF24, DSN1, NSD2, RPL31, MBD3, U2AF1, PHLDB2, ANAPC10, ASH2L, AIF1L, H4C1, ARPC2, H2AX, KHDRBS1, YEATS4, SMC3, ZBTB4, FLNA, NPM3, HNRNPAB, MAD1L1, H1-2, PAGR1, NOL10, MRPL34, SCML2, COLGALT1, HNRNPH3, NUP93, DSP, WIZ, SSRP1, SAP30, C1orf35, HNRNPD, PES1, RNF169, TRAP1, SMC1A, ENY2, RPS17, RBM27, PDF, MED8, HSPD1, RMI2, XPC, RPL35A, RBMX, ZC3HC1, VPS72, UTP3, PPP1R12A, ENAH, EIF4ENIF1, SLC39A10, PHF21A, ZNF251, STOM, RBM42, TASOR2, PDLIM5, BAZ2A, RPL19, LSM8, PUM2, RBBP5, DIDO1, HMGN4, POLR2B, TAF3, RCN2, DBNL, SLC16A1, INCENP, HNRNPA0, LSM6, ZCCHC8, RRP9, CSTF3, KPNA3, XRN1, SMCHD1, CIZ1, TOP2B, CSTF1, RPS21, BOP1, NSRP1, TCERG1, RFC4, RPL14, MOV10, RPL12, BRD4, PALM, ARHGAP21, ERH, PLK1, SDAD1, SYF2, IRF2BP1, AKAP8, CORO1C, FUBP1, RPL10A, NOLC1, MAFF, CPSF3, LGALS3, SRP9, MED12, MAP4, GIGYF2, RBMS1, RBM19, ZMYM2, YTHDF3, AATF, IGF2BP2, TPX2, POLR2E, ZNF638, TERF2, SEC13, DECR2, DDX18, RPL34, RBM7, SYNE2, KPNB1, BAG6, MEN1, RPSA, CSTF2, LMNB1, ACIN1, SIPA1, PPL, ZNF512, ANLN, NPAT, BOD1, TRPS1, SSBP1, TBL3, NUDT21, RFX5, RP9, RPL8, COX4I1, BMS1, BPTF, FLOT2, CPSF7, NUSAP1, LIMCH1, TJP1, NFIC, THRAP3, HP1BP3, KNOP1, NT5E, PRDX2, CORO2A, MCM4, PML, MBIP, H1-5, YLPM1, STAG1, RBM4, SNU13, PUM1, HNRNPU, INTS1, RPS29, NUP133, RPL38, NSD3, UQCRB, RBBP7, FUBP3, MED10, EHD2, TJP2, DSTN, PRR12, CORO1A, NUP62, GTF3C4, GPRC5C, SHMT2, TMPO, MSL1, TOP2A, SARNP, GNAS, NUP153, XRCC1, ARPC3, FILIP1, SAP30BP, NCKIPSD, RPA3, KPNA6, EIF3A, SYNPO, RACGAP1, CUX2, DHX30, PPP1R14A, EIF2AK2, MAP3K20, RBM14, INTS3, RPS23, PPHLN1, LGALS1, SRSF6, ZNF706, TPRN, CTDSPL2, HNRNPH1, RBM15B, PHB1, HDAC2, SETD1B, WDR35, PRKDC, PRPF8, INTS7, RPL18A, TSPYL2, DIXDC1, PPP1R10, ELOB, SMARCA5, SERPINH1, DDX21

Column: 41467_2023_36114_MOESM3_ESM.xlsx-Replicate_2-Gene_names
Caption: HMG20A, BRD2 and PWWP2A (positive controls) as well as H3 upon GFP, GFP-H2A and GFP-H2A.Z.**1**  Supplementary Data 1
Genes (155): RBM4, HMG20A, PARP12, DNAJC8, ZNF280C, HNRNPA2B1, GSE1, L3MBTL3, HDAC1, SRSF11, NUP160, CHERP, YEATS4, HSPD1, USP7, ACTL8, BCOR, WDR59, BAHD1, XRCC5, FARSA, HNRNPAB, MTA1, SMCHD1, BUB3, SRSF7, MAFK, TRA2A, DCP1A, TARDBP, SRSF3, FARSB, RAVER1, INTS8, PHC2, PHF14, SNRPB2, GAR1, RFC4, ECT2, RBBP7, CHD3, SRSF2, RCOR1, YBX3, HNRNPA1, SF3B4, DNMT1, PDS5B, U2AF2, PRR12, LUC7L3, GATAD2A, MCM5, CCAR2, XRCC6, RBBP4, BEND3, CPEB4, PAN3, CCDC71L, SRSF10, KDM1A, SRSF1, SF3B5, KPNA1, RBM14, SCAF4, SRSF6, SCML2, HNRNPH1, U2AF1, NKTR, RBM45, RFC5, RAI1, DEK, TCERG1, GATAD2B, RFC3, HMMR, SFMBT1, MCM3, TRA2B, KHSRP, CTCF, ALDH18A1, RCOR3, HDAC2, LRIF1, HNRNPD, SF1, NCBP2, MAFG, RBM39, SF3A2, BNC2, MYEF2, DHX36, TOP1, CDK2AP1, SREK1, SMC1A, MTA2, COPA, SNRNP48, ZNF512B, NUP188, RBMX, HNRNPA3, PAWR, SNRNP27, MBD3, ZNF687, RAD21, CCDC71, CPSF7, SNRNP70, HOXC11, COPB2, RFC2, TCF20, MBD2, SYNCRIP, PELP1, PHF5A, SMC6, TRIM27, CELF1, RFC1, CPSF6, PUF60, MTA3, CHD4, EDC3, ARGLU1, RSRC2, SAMD1, HMG20B, ZNF800, SUGP1, SEMA3B, SNRPA1, BCL6, ERH, IGF2BP1, HNRNPDL, MAFF, RBMXL1, PHF21A, SMC3, SRSF4, PRKDC, PLK1, SRSF8
